Paper: PMC5862576
Gene lists read by software from the paper's tables and supplementary files (Rummagene). Names were converted to human gene symbols, whatever the organism studied; row order is not kept.

Column: oncotarget-09-13254.nxml--Unnamed_1
Caption: To identify differentially regulated proteins upon treatment with mDIVI**1**  Changes in the expression of enzymes involved in several cellular metabolic pathways after exposure of MCF7 cells to mDIVI1 for 48 hours as measured by label-free quantitative proteomicsHK1ALDOAENO1PDHBPGLSPGDTKTCSIDH2↓ 1.51NDUFV1UQCRC1COX6A1ATP5OACAA1ACAA2ALDH3A2ALDH4A1ALDH9A1ACAD9CPT2FASNOXSMACAT1OXCT1HMGCS1ACADSBCYP1B1CYP1A1CYP51A1LSSFDFT1IDI1
Genes (32): ALDH3A2, ACAA2, FDFT1, NDUFV1, ACADSB, ACAA1, ACAD9, OXCT1, CYP51A1, ALDOA, COX6A1, HMGCS1, ENO1, LSS, OXSM, UQCRC1, ATP5PO, CYP1B1, ACAT1, CPT2, PGD, CS, TKT, CYP1A1, IDH2, HK1, FASN, IDI1, PDHB, ALDH4A1, PGLS, ALDH9A1
